Paper: PMC12452213
Source: Rummagene, which extracts columns of genes from supplementary tables. Genes are given as human symbols even where the study used another organism, and not in the table's order.

Column: GCC-64-e70080-s001.docx-0-CD45
Genes (10): CD34 CD36 CD38 CD58 CD81 GYPA KIT NT5E PROM1 TFRC

Column: GCC-64-e70080-s001.docx-0-CD1a
Genes (7): CD2 CD4 CD5 CD7 CD8A CD99 NCAM1

Column: GCC-64-e70080-s001.docx-0-MPO
Genes (10): ANPEP CD14 CD33 CEACAM6 CLEC12A CSPG4 FCGR1A FUT4 IL3RA ITGB3
